Paper: PMC4365961
Gene lists read by software from the paper's tables and supplementary files (Rummagene). Names were converted to human gene symbols, whatever the organism studied; row order is not kept.

Column: 12885_2015_Article_1159.nxml--Gene
Caption: For each woman, information regarding the genotype of **1**  Summary of the 12 SNPS in the genetic panel investigated in this study, and their reported associations to breast cancerCASP81p11FGFR28q242q35TNRC9/TOX3LSP1MRPS30NEK10COX11/STXBP4MAP3K1RAD51L1
Genes (7): CASP8 FGFR2 LSP1 MAP3K1 MRPS30 NEK10 RAD51B
